Paper: PMC7285537
Gene lists read by software from the paper's tables and supplementary files (Rummagene). Names were converted to human gene symbols, whatever the organism studied; row order is not kept.

Column: 13046_2020_1607_MOESM1_ESM.docx-0-Genes
Caption: RNA isolation, cDNA synthesis and RT-qPCR was carried out as described previously [**1**]  Additional file 1: Table S1. The primers used in this study for RT-PCR or qRT-PCR assays. Table S2. The short tandem repeat (STR) profiles of human glioma cell lines used in this study. Table S3. The sequences of siRNAs/shRNAs used in this study. Table S4. The primers used in this study for plasmid construction. Table S5. The antibodies used in this study
Genes (10): JUN E2F2 BCL2 NUCLEOLIN PTGS2 ATP2B1 ACYP2 ATP2B2 ATP2B3 ATP2B4
